Paper: PMC13811207
Gene lists read by software from the paper's tables and supplementary files (Rummagene). Names were converted to human gene symbols, whatever the organism studied; row order is not kept.

Column: 12974_2026_3923_MOESM20_ESM.xls-MS_gene-gene_name
Genes (142): RPS6KB1 LTBR NEU1 RBM17 ANKDD1A RGS1 PARP15 H4C12 GOLGB1 MACF1 TCF4 RXRB SLC39A7 CD27 PLEK PRRC2A DIPK1A EPS15L1 BCL10 VMP1 PRXL2B VARS2 ZNF771 BCL9L VARS1 CHD1 ATF6B WDR20 RNF19A RNF5 MUCL3 PPP1R18 METTL16 BAG6 CSNK2B IKBIP APOM TAPBPL VPS52 TUBD1 RPAP3 MSH5 DDX39B PIF1 AHI1 NFKBIL1 TAP2 C6orf136 PSMB8 SYTL3 PPP1R10 C2 SCRN2 ABHD16A OAZ2 ATP6V1G2 C19orf44 HSPA1B AGPAT1 HSPA1A MAPK3 CDC73 BCAT2 SP140 LY6G5C EHMT2 LYNX1 TNF IQCB1 H3C11 HNRNPLL LY6G6F DOC2A CD58 PTRHD1 PBX2 RO60 OVOL1 UCHL5 PFKFB3 CLIC1 VSIR AIF1 L3MBTL3 NRM CORO1A C6orf47 CDH23 COL9A2 ZBTB12 MAST3 REL IL15RA MICB ARRDC2 TBX6 PSMB9 SMCR8 DDR1 CLEC16A CHERP FLOT1 CTSC IER3 PLEKHO2 RLF EAF2 SLC44A4 GPSM3 GTF2H4 DDAH2 GPANK1 IL12RB1 TSGA10IP ZNF546 DHX16 LTB DEXI SFTA2 PTPRC SRSF7 LST1 TUBB APAF1 KAT5 SOCS1 PLAU NOTCH4 PIK3R2 SART1 TAP1 HSPA1L CIITA FKBPL MARCHF1 TNFRSF14 LTA TNFRSF1A MICA SIPA1 TOP3A NCR3
